Paper: PMC3219825
Gene lists read by software from the paper's tables and supplementary files (Rummagene). Names were converted to human gene symbols, whatever the organism studied; row order is not kept.

Column: 1756-0500-4-441.nxml--Gene_name
Caption: Only few previous studies validated selected reference genes across selected tissues in pigs [3,7,**1**]  Selected candidate reference genes, primers, and PCR reactions efficienciesB2MBLMGAPDHHPRT1PPIARPL4SDHATBPYWHAZ
Genes (9): B2M BLM GAPDH HPRT1 PPIA RPL4 SDHA TBP YWHAZ
